Paper: PMC6844317
Source: Rummagene, which extracts columns of genes from supplementary tables. Genes are given as human symbols even where the study used another organism, and not in the table's order.

Column: koni-08-12-1667742-s001.docx-0-Gene_Name
Caption: Supplemental Material
Genes (71): CSTA, SERPING1, ACTN1, PRDX2, ACTA2, CAT, H1-4, PRSS3, MYH7B, FABP5, ACTBL2, MBP, HPR, TGM3, AOC3, LYZ, ARG1, ECM1, H3-3A, PKP1, HBD, HBB, DES, NME1, C4A, FLG, SPRR1B, MYH6, H1-2, IGLL5, FGG, H1-3, NCCRP1, AZGP1, GSDMA, TXN, C4B, SERPINB3, HNRNPA2B1, ORM1, SLC25A6, JUP, ACTA1, SERPINB12, DEFA3, SERPINA3, LMNA, H2AZ2, H3C1, CFL1, PIP, FLG2, TUBA3E, CALML5, CA1, H3C15, KPLCE, GGCT, YWHAE, S100A16, SBSN, PHB2, SLC25A5, PLP1, HBA1, PTBP1, SERPINA1, H2AC18, HNRNPC, S100A9, CASP14
